Paper: PMC10311029
Source: Rummagene, which extracts columns of genes from supplementary tables. Genes are given as human symbols even where the study used another organism, and not in the table's order.

Column: mmc1.pdf-3-gene
Caption: Multimedia component 1
Genes (19): BSG CLTB PDGFB AP2S1 SNRPA UGCG OLFM1 PABPC1 CP FOXC1 PPIA UPK3B TRIM25 SP110 LDHA HTR1B TOB1 IL10RA RPL14

Column: mmc1.pdf-4-SLC2A1
Caption: Multimedia component 1
Genes (32): CDK4 MCM4 TIMP1 RAF1 ALDOA STIP1 MCM5 CCT7 SLC6A8 HSPD1 PLAUR MXD1 TRIM28 RHOD PGK1 FEN1 ITGA5 HIF1A ADCY9 RPLP0 FURIN CD69 PA2G4 KYNU GNAI3 SPHK1 ABCB1 PPIF B4GALT1 NADSYN1 LYPD3 RUVBL2

Column: mmc1.pdf-5-CDA
Caption: Multimedia component 1
Genes (32): COL4A2 P2RY4 MMP14 ABCG4 SULT2B1 YPEL1 SIRT6 HMOX1 TNFAIP6 IFITM2 MTHFR ADM NCBP1 CDO1 CDC20 NME1 OAS1 FHL2 CCT2 VDAC1 MAST3 PAPSS2 PRSS3 LAD1 CTSH GFRA1 EIF4H PEX11A GPC3 PRSS23 CCNE1 GPX3

Column: mmc1.pdf-6-MAPT
Caption: Multimedia component 1
Genes (32): IFITM3 PSMC4 SYNCRIP OGFR RNF4 CSTF2 DHCR7 GJA1 GAL GOT2 CLU OPN3 SEC14L2 NMI GLS IL6ST RPL18 USP16 KPNA2 KCNK5 CCL20 CHKA MAD2L1 ATP2A2 STC2 RPS5 CCT4 CCNA2 RIPK2 PPM1G YKT6 ABLIM1

Column: mmc1.pdf-7-SCGB1A1
Caption: Multimedia component 1
Genes (32): CCND3 MYO15A HTR1D GTF3C5 DCBLD2 POLD2 MCM2 TNFSF15 RPS3 CFB MCM6 TLR2 HPRT1 SLC24A3 SNCB PSMB8 PCBP1 CBFA2T3 SCARF1 SLC7A1 ENTPD7 PTGER4 GNA15 AMFR RRM1 CLNS1A GNAI2 BTG3 ANXA5 DOCK10 CPEB3 TGFB2

Column: mmc1.pdf-8-AP3S1
Caption: Multimedia component 1
Genes (32): PSMD1 SF3B3 SLC25A4 MRPS18B L3MBTL4 CTSB SRM SLC4A4 SYNPO F10 CDC34 CDK2 G3BP1 SPTBN2 RANBP1 SET SNRPD2 EFHD1 PVR MOV10 CDK5R1 KCNA3 ILF2 CHRNA5 SFN LSM7 S100A12 PSMD14 KRT18 STAT2 MAOA HRH1

Column: mmc1.pdf-9-NXT1
Caption: Multimedia component 1
Genes (31): FGFR3 BID KRT8 MMP13 PCDH7 NPTX2 HDAC2 NCBP2 SRC HSPE1 PRPS2 COPZ2 TYMS ZBTB16 IL7R SERPINE1 EEIG1 TFF1 HES1 SIAH2 AKAP10 KIF1B XBP1 MRPL23 TFCP2L1 F3 C5 MYC COL2A1 LRP1 SLC27A2

Column: mmc1.pdf-10-SNRPG
Caption: Multimedia component 1
Genes (31): MRPL9 SSBP1 KLK8 KLKB1 SPRR3 PTGES PSMA1 MARCO MCM7 NDP AKAP1 SLAMF1 FAM120A CAMK1D PPT1 SCARB1 ALAS1 CALCRL ABAT ISG15 BTG2 IFITM1 GPD2 SLC7A5 SH3BP5 ATP2B1 PFN1 RRAD RHOG CXCL1 SPR

Column: mmc1.pdf-11-Gene_symbol
Caption: Multimedia component 1
Genes (30): BSG DHCR7 LYPD3 SNRPA B4GALT1 GOT2 LDHA CLTB ALDOA RHOD RUVBL2 GFRA1 ABCB1 FEN1 TRIM28 EIF4H PCBP1 PPIA SPHK1 PPIF PA2G4 PRSS23 AP2S1 IL6ST TIMP1 IFITM2 CCT7 PABPC1 FURIN SLC2A1

Column: mmc1.pdf-12-OLFM1
Caption: Multimedia component 1
Genes (32): CDK4 CDA MCM5 LAD1 AMFR OGFR PSMC4 GPX3 SIRT6 PPM1G NADSYN1 L3MBTL4 STIP1 CLNS1A ATP2B1 MCM4 STC2 CCT2 ADCY9 NME1 PGK1 CD69 ABLIM1 ABCG4 CHRNA5 CDC20 ITGA5 RPL14 RPLP0 COL4A2 PAPSS2 ANXA5

Column: mmc1.pdf-13-HSPD1
Caption: Multimedia component 1
Genes (32): PSMB8 MAPT FHL2 SLC6A8 SF3B3 CDO1 CCNA2 RPS3 KPNA2 IFITM3 MAST3 POLD2 OPN3 GNA15 YPEL1 LSM7 SCGB1A1 TGFB2 CFB CTSH HMOX1 SNRPG MAD2L1 RAF1 VDAC1 TOB1 PDGFB RNF4 USP16 GNAI3 PLAUR AKAP10

Column: mmc1.pdf-14-P2RY4
Caption: Multimedia component 1
Genes (32): YKT6 CBFA2T3 RPL18 TNFSF15 UPK3B PEX11A COL2A1 CP TYMS PTGER4 MTHFR PTGES HPRT1 CCNE1 MRPS18B AP3S1 KCNK5 CCT4 HSPE1 MXD1 SRM MARCO GAL NPTX2 MCM2 DOCK10 HTR1B SULT2B1 HIF1A GLS RANBP1 SYNPO

Column: mmc1.pdf-15-TLR2
Caption: Multimedia component 1
Genes (32): SEC14L2 CHKA ADM F10 NCBP1 SLAMF1 SIAH2 KRT18 CSTF2 TRIM25 KRT8 MMP14 TNFAIP6 ILF2 G3BP1 KCNA3 KYNU SLC4A4 SP110 OAS1 CCND3 ATP2A2 CDC34 KLKB1 IL7R ISG15 SNCB SLC7A1 SLC7A5 MOV10 SLC24A3 GTF3C5

Column: mmc1.pdf-16-MCM6
Caption: Multimedia component 1
Genes (32): PSMD14 CLU GPD2 SRC CPEB3 COPZ2 MYC EEIG1 FGFR3 GNAI2 SCARF1 RIPK2 HRH1 EFHD1 SLC25A4 GJA1 SERPINE1 DCBLD2 GPC3 HTR1D MAOA PSMA1 PRPS2 HDAC2 BID C5 FOXC1 SYNCRIP PRSS3 RPS5 SET MRPL23

Column: mmc1.pdf-17-NMI
Caption: Multimedia component 1
Genes (32): SNRPD2 SLC27A2 RRAD PVR SPR PCDH7 MMP13 ALAS1 NCBP2 SSBP1 AKAP1 ZBTB16 MYO15A PPT1 ABAT CTSB ENTPD7 CCL20 PFN1 IFITM1 TFCP2L1 CALCRL NXT1 CDK2 STAT2 RRM1 SFN XBP1 SPTBN2 BTG3 IL10RA MRPL9

Column: mmc1.pdf-18-S100A12
Caption: Multimedia component 1
Genes (20): CXCL1 CDK5R1 MCM7 KIF1B F3 SH3BP5 SPRR3 TGFBRAP1 SCARB1 HES1 PSMD1 LRP1 RHOG TFF1 KLK8 CAMK1D FAM120A BTG2 UGCG NDP

Column: mmc1.pdf-21-Gene_Symb-_Group1_ol
Caption: Multimedia component 1
Genes (28): NRCAM KRAS SMG1 MARF1 SNRPN LRRK1 CEP152 MYO15A POLR2B PRUNE2 CUBN WDR49 NUF2 HELB NCOR2 ZNF780B GUCY2F PCDH8 MTMR12 PDZD2 POLR2A SLC34A1 MYH1 REV3L HS3ST5 SLC32A1 TOX2 OR2A25

Column: mmc1.pdf-22-MYO18B
Caption: Multimedia component 1
Genes (32): ARFGAP2 ZNF234 SLC12A7 EDIL3 PCDHGA6 MYLK UBE3A GABBR2 CLTC EXTL1 MAST2 DLGAP4 TCEAL5 PCDHGC4 ANKRD34B ZNF148 CHRNA7 TROAP TTC14 CASKIN1 GPR55 MC3R TUBB8 MSC SERPINB7 ETNPPL TAS2R19 BRD2 ZNF440 IQCN MCF2L2 MUC4

Column: mmc1.pdf-23-CLCA2
Caption: Multimedia component 1
Genes (32): LGR5 TTN RANBP17 FLT3 DCDC1 GRID1 EPB41L1 OR2A2 PDILT STRN BRIP1 MRC1 GDF2 C2orf78 NLRP14 BMPR1B CELSR3 FLT1 COL16A1 FTHL17 EYA4 BEND2 OR11H4 FANCB PGK2 FRG2 PRC1 DRD3 ITCH CD5L DUS3L CDKL5

Column: mmc1.pdf-24-ITSN2
Caption: Multimedia component 1
Genes (32): ARFGEF3 KCNQ2 SLC4A5 ABCC5 DRD5 CACHD1 PSG11 ZC3H12C RXRG MMP2 RDH8 TLR7 FOXN4 URGCP SHANK2 OR8G1 PRAMEF12 PHLPP2 TBX3 OR4D9 SULT1B1 ELF1 MICAL2 FILIP1 ABI3BP LRP6 SEMA6D AKAP17A APOA4 CERS3 DCSTAMP WWP1

Column: mmc1.pdf-25-GIMAP1
Caption: Multimedia component 1
Genes (32): CKAP5 SMARCA4 NCR1 MLIP PTPN4 ABCD2 CD163 GPR85 ZC3H12B SLC7A14 NPHS1 ASB5 MS4A14 CHRND PLCB1 FSCN3 OR5W2 NES ILDR2 DAB1 ENPP1 MEGF8 PAPPA ZNF644 TINAG ABCB1 FAP APOB RBBP6 CDH19 LINGO1 GBP6

Column: mmc1.pdf-26-SEZ6L
Caption: Multimedia component 1
Genes (30): STAB1 UBC GABRA6 POU6F2 ZNF521 FBXO40 PKHD1 IFI44 MCM10 SERPINA9 CALN1 OR10AG1 DGKH EXT2 STXBP5 OR13G1 ZNF451 SLC25A13 ANKRD34A RPAP1 ACKR1 THSD7B ANGPT4 NFAT5 ADAMTSL2 BTRC PRAMEF14 DOCK10 MUC17 FBN3

Column: mmc1.pdf-27-ISOC1
Caption: Multimedia component 1
Genes (32): BICRAL GABRA4 DNAI3 CIROZ SNAP91 PLCB4 PDYN ESYT2 CAMSAP1 DPY19L3 NRDE2 ERBB4 CYFIP1 COL19A1 DMGDH LRRC8C TAOK2 FLNB SLC6A16 TLN1 KLK6 PPP3R2 TEKT3 FZD10 ZMAT1 CWF19L2 RORB B2M MYBL2 FOLH1 CRNKL1 SATB2

Column: mmc1.pdf-28-MANBA
Caption: Multimedia component 1
Genes (20): NR1H4 SYT3 ZNF616 MDH1B SUGP1 OR2T33 PRKAA2 MFRP PTPRS MEX3B STPG2 SSH3 OR52A5 DYNLT5 COL4A1 NKX2-5 PRMT3 SLK ZNF256 TNRC6B

Column: mmc1.pdf-40-Unnamed_0
Caption: Multimedia component 1
Genes (6): TTN KRAS LRP1B TP53 XIRP2 MUC16

Column: mmc1.pdf-42-TTN
Caption: Multimedia component 1
Genes (6): TP53 USH2A LRP1B CSMD3 MUC16 RYR2
